Paper: PMC8277837 (part 1 of 3)
Gene lists read by software from the paper's tables and supplementary files (Rummagene). Names were converted to human gene symbols, whatever the organism studied; row order is not kept.

Column: 41598_2021_93845_MOESM1_ESM.xlsx-S2-Unnamed_1
Caption: sample. The descriptive statistics and mapping rates per sample are reported in Supplementary Table **S1**  Supplementary Tables
Genes (100): BCHE, MAST4, SLC2A12, CRABP2, TNFAIP8, CLSTN2, RC3H1, UBN2, SQLE, ACACB, IL13RA2, PCDH19, LRFN5, KLF6, PHC3, SLC13A4, CCDC88C, MGA, ENAH, NGF, KMT2A, FRK, SMG6, GLIS1, FRYL, ADRA1D, RASD2, SMTN, TUBA1A, C10orf105, TGFB1I1, NPTX1, BPTF, ALPK3, TUBA1C, CHRDL1, MSTN, TUBA1B, RGL3, FRZB, FAM43A, SCUBE1, TUBB6, CHST11, KMT2D, CDON, ID3, KIAA1671, IRF2BPL, TNRC6B, CCN2, SLC4A3, HERC1, PDK4, HECTD4, IP6K3, MLYCD, ANGPTL4, HNRNPDL, KAZALD1, EMP3, PDLIM4, LRRC17, ACAN, SLITRK6, SMG1, FIBCD1, KLF4, FOXL1, PCDH9, UGP2, PAG1, EYA1, ZBTB37, ID1, ZC3H6, FILIP1L, ANKRD36C, TLR5, PSD3, B4GALT6, LMNA, SLC7A11, ZNF608, ZFHX3, ZYX, LYN, INSR, TUBB4B, ZBTB20, TRIM66, GPATCH2L, EP300, SSX2IP, LRP1, LRRC15, RCAN1, SLC39A14, DDAH2, CYB561A3

Column: 41598_2021_93845_MOESM1_ESM.xlsx-S3-Unnamed_3
Caption: sample. The descriptive statistics and mapping rates per sample are reported in Supplementary Table **S1**  Supplementary Tables
Genes (115): ZNF239, ZNF614, ZNF565, ZMIZ2, RCOR3, HIVEP3, ZBTB21, FOXF1, ARNT, PIAS4, GPBP1, ZNF22, SMAD2, VEZF1, PRDM4, ZNF324, PURG, MXD4, ZNF718, KLF12, ZNF461, IKZF5, ZNF37A, SOX5, SMAD7, SREBF2, HIC1, TCF7L2, ZBTB22, ZNF354B, ZBTB35, ZNF587, ZNF207, DNAJC2, ETV7, RBCK1, ZNF263, PIAS1, NFYA, SETDB1, ZNF69, E2F7, TRPS1, HSF2, ZNF135, ZNF789, ZNF296, SMAD1, TCF21, ZNF180, GTF2I, HOXA3, NRL, NPAS1, ZEB1, ZNF569, TOX, ZNF367, TRERF1, PRDM15, ARID2, ZNF331, ZNF561, ZNF282, ZNF277, ZNF607, ATF3, ZIK1, ZNF792, IRX2, ZBTB37, ZNF232, ZNF552, HOXB8, REPIN1, KRABD5, ZNF438, ZNF304, MECOM, MYBL1, CAMTA2, AFF3, ZNF627, SMAD3, NR2F2, HOXA2, ZNF112, ZBTB26, SMAD5, ZHX3, TCF4, TERF1, SOX6, FOXE1, ZNF66, SETBP1, SNAI3, ZNF618, EGR2, ZNF460, ZNF687, BATF3, NR3C2, ZBTB14, RFX1, CAPN15, SATB2, ZNF691, HOXB6, BNC2, ZNF697, ZNF550, ZNF443, HBP1, ZNF763

Column: 41598_2021_93845_MOESM1_ESM.xlsx-S6-Unnamed_1
Caption: sample. The descriptive statistics and mapping rates per sample are reported in Supplementary Table **S1**  Supplementary Tables
Genes (2339): ATXN7L3, GPR157, BBS5, RAB6B, SLC25A12, TBC1D1, CALU, TRIM62, TRIM17, ABCA3, DNAJC21, CNOT8, ZNF746, UBR1, ENTPD4, ENSA, GALNT3, DPP7, ARHGAP21, DYRK3, PPCS, ZNF362, ARPC1A, RNASEH1, SMIM3, INSC, MYOC, ZNF561, TMEM135, PDLIM2, TMEM167A, ABCA4, GPSM2, RNF207, IL1R1, EHHADH, FHL2, SEC11C, PROS1, PLOD1, TMEM198, HADH, PLA2G2A, VPS52, LPXN, LRP2BP, CPE, STUB1, CDCA5, SEPHS1, JAKMIP3, DDAH1, MTOR, PCDHGA1, PRKAG1, RARRES2, PBDC1, CENPO, C8orf88, PDE5A, CYRIB, NBL1, PER1, HINT3, AK4, ANPEP, CEP250, POLQ, ZYG11B, UFSP2, AKIP1, LRRC23, ZNF182, IGF2BP3, STX1A, TMEM237, TGFBR3L, HNRNPA1L2, ARF6, FMO2, SDAD1, EHD1, PAK1IP1, NUCLEOLIN, TNFRSF18, UBE2T, ELOA, HYAL2, SCN8A, ITGA10, RRP36, TSG101, LRRFIP2, PNMA3, YIPF5, LPCAT4, REL, GRINA, FAM8A1, RBM12, SLC35F6, ANAPC11, PLEKHA3, CCIN, PODN, CDC42BPG, DHX30, MICU2, NCKAP1, DNAJC27, ALPK1, CLN5, ARSJ, ICMT, BOC, PDE3B, KICS2, PBXIP1, ACAD9, GPX3, SEC22C, AURKAIP1, CABYR, PIK3R4, ACSL3, TMEM216, TGFB2, ZDHHC11, KIF13B, AMMECR1L, ZNF280D, UBA6, VPS37D, IFT43, PECR, EVC2, RSRC1, CCDC169, RSBN1L, TUBB, PDCD6IP, ZNF704, YPEL4, INPP1, ANAPC10, RPL7A, ABHD16A, VAMP7, PRPF3, RGN, STK24, RAB4A, TRAF2, IBA57, QTRT2, MYH10, NUDT2, SCN2A, SCFD1, SPATA31H1, GLYCTK, SEPSECS, MTA1, CTDSP1, BRD3, OPN3, TNXB, PAPSS2, IL1RAP, CMPK1, GSTA4, SLC7A6, NPAS2, POLR1B, CASP8, HDAC8, PCED1B, SIPA1L2, ETV3, ZNF774, COA7, FARP2, PLA2R1, MED8, H2AZ1, MET, ENTPD7, TAF9, GRK6, NUP214, HARS1, CRACR2B, HRCT1, RAB3B, NDNF, ACTN1, ASB3, SYT16, BCL9, SOX13, FABP3, MFN2, PYURF, TMEM134, AIMP1, ACTG2, GLRB, FGD5, FMO3, HAUS7, HACD2, FBXL4, CENPC, SHOX2, ETNK1, ZNF879, IKZF2, RSPRY1, TXLNB, PTPRK, POLR1C, FBXW7, BIRC6, FOSL2, ZDHHC12, HEG1, KLHL42, MARCHF7, MTHFD1L, RTL8C, MRPL41, SLC39A13, OXTR, SMYD2, CFAP46, SLC39A9, TEAD1, SCARB2, MAGI1, OGN, GPR155, PTCH1, BPNT1, OSR1, RSPO1, GRIK2, TUT4, ATP11B, RNASEL, RBM28, PSMA6, ARCN1, CBX2, ZNF514, NR3C2, WDR82, OXSM, RIOK2, EFNA4, GOT2, SLC39A6, CEP135, HINT1, OLFM2, RNF32, ATG9A, GREM2, QKI, DHDDS, COX15, LAMC2, SRRM1, PTPA, LMTK2, CNN3, SYNE3, CCN2, FNDC3B, PRTG, ARFIP2, TMEM119, N4BP3, ITM2C, SYTL4, FAM199X, DNALI1, SLC25A24, ATIC, SMPD2, TRAF5, MAML3, RBMXL1, FAAH, PCBP2, TIMM17A, AGBL5, C1QBP, CRY2, PLB1, IDH1, VEGFC, FBXW2, HMGN2, KIF13A, TMEM141, CDH6, SDHC, GYG1, EXOC6B, PLXND1, UCP2, PER2, ZC3H10, MEN1, HHIPL1, ARPC5, RECQL4, PAK1, CNST, LAMTOR1, GUCY1A1, GPATCH2L, SAMD4A, SHISA4, ZC3H6, KCTD7, FNBP1L, TMEM183A, DYNC2H1, ZNF697, GALNT7, CDADC1, RTL8B, KLF9, TMCO4, INO80D, GOLGA8B, BBS10, SOX5, PRDM16, MSL3, ADCY3, HGSNAT, UBE2E2, C4orf46, MUC1, ZCCHC17, CAMK2N2, NBPF8, MGP, ST6GALNAC3, SPATS2L, NCBP3, CHRD, MCM6, TIMM10, PCDHB4, DUSP22, MED12, MEIOC, COA1, NRF1, EZH1, NFKB1, LAMTOR4, THUMPD2, BORCS5, ZNF124, C2orf81, MNAT1, SYNPO2L, PID1, GHITM, TRMT61B, HEATR5B, EIF2AK2, ZNF322, SNX3, RAI14, PRKRA, HSP90AB1, NR4A2, MSR1, SLC20A1, CAV2, YY1AP1, CLTA, CUL4A, RNF14, IRF9, RADIL, PPP2R5D, ANKRD52, TTN, JUN, F10, WDPCP, USP13, BOD1, MAN2B2, GXYLT2, MAOB, ALDH1B1, MPHOSPH6, SRSF7, PSMD2, F2RL2, CNOT6, AGTRAP, ZCCHC4, RDH5, YME1L1, CYP26B1, CXCL1, METAP1D, ARID3B, ERAP1, PRRG3, UNC119B, SPAST, KLHL38, HES2, TMEM132B, SLFN13, SNX8, SP1, IER5, RPL5, ISCA2, CELSR2, AGO1, NAP1L5, AGBL3, WDCP, DNAAF5, STX4, KLHL24, LAMC3, SRGN, RETSAT, PRPH2, TES, FAXDC2, THAP3, CD320, CYP11A1, CCNK, CYRIA, GRIA1, NDUFA2, RAB3IP, MAGED1, GJC2, TWIST1, OTUD3, CH25H, ATP6V1H, SHISA3, SOS1, ZNF487, SAV1, AGAP3, PCYOX1, CEP295, MRPL18, CLSTN2, DCAF1, EPHA1, CPSF4, SLC25A43, WDTC1, ZHX1, PPCDC, DDX21, PSMB5, DUSP7, SPATS2, SEMA3D, LRRCC1, ARL1, KCNA3, TSNAX, MTERF3, RIPOR2, DHFR2, AKAP9, XYLB, VOPP1, TSEN54, VARS1, CAP1, ZNF280C, RPL4, SGK3, FGFR1, DPP4, SELENBP1, FAU, NSD1, REXO2, UBL4A, RNF168, TTC39A, IWS1, ELP6, MALSU1, TBC1D9B, SEPHS2, TEAD4, FHL1, TMED10, DNASE1L1, CCDC77, KAT5, VDAC1, PPRC1, METTL2B, PDK1, BTRC, GFPT1, NBAS, XRCC5, SIX4, CCNA2, CSDC2, TSPAN12, FASTKD1, LIPC, SLC22A15, MAN1C1, ZRANB2, LURAP1L, TENM4, UBL3, TOMM70, TPCN2, RNF169, NR2C1, MGLL, CAPN10, PLAA, FKBP3, RUNX3, OSTM1, DCP1A, PLEKHN1, HES1, TRIP12, CHIC2, SMPDL3A, DNAH14, FKBP1A, GNAT2, HNMT, MTMR7, FILIP1L, FH, HSD17B7, ASH1L, KIDINS220, CNOT11, PPP1R3E, DMGDH, AOC3, PARP16, SELENOI, ANKRD44, PCDHGA6, ATP5IF1, NDEL1, LPGAT1, CCDC89, EEPD1, DBN1, ENPP2, MXRA7, WDR41, NUDT8, KCNAB3, SUPT6H, OLFML2B, DNAJC24, PEAK1, PARM1, SLC23A2, TMEM217, COL13A1, PEX39, GVQW3, PPM1H, ZEB1, SEC24C, MAP3K11, CABCOCO1, PAQR8, PTGER3, ZFHX2, C11orf24, OAS2, CFH, TM2D2, LAMA3, ALDH9A1, CPNE5, ZFAND4, MRAS, AQR, NFASC, MAPK15, KCNMB3, PLCD4, TRMT1L, KIF2A, PACC1, UBP1, PRSS35, CFB, LYPD6, SMS, CYP20A1, VTA1, LYRM9, INTS4, RELT, DDO, CYP7B1, EAF1, CDC40, AP3B1, AHDC1, EML4, TMEM87B, BLZF1, GAPVD1, PCDHB15, VPS39, TBCK, FBXW4, GGT7, NPL, ZNF398, WWC3, FUCA1, CLASP1, LAS1L, MATN3, XAB2, CORIN, SEPTIN10, BMPR1B, IL31RA, UQCRQ, GSTM4, EOLA1, NSD2, PHLDA2, SERPINI1, CHCHD5, ARHGDIB, PHF20L1, IRAK3, ZNF254, AKAP3, CPT2, AKR1C1, ING5, DPH3, PCNX2, TAF6L, FBXO42, CAMK1D, DDX43, NUP35, MAPK10, KIFC2, MFHAS1, ERMAP, GPD1L, SLC2A13, CSRNP3, BATF3, CYP4V2, GAD1, SSBP2, ZBED11, ATP6AP1, SYPL2, ATP6V1E2, SDC2, MED30, AUNIP, SURF2, DNAJC4, TMEM158, HELQ, SMIM30, KAT6A, TBPL1, SCN9A, BASP1, HNRNPAB, TMEM51, ZNRF1, ZNF367, NIT1, NCOA1, CACNA2D2, TNFRSF1B, LNX2, FGF17, ZFAND1, HR, EHMT1, ZC3H3, UBR2, NACAD, SLAIN2, TRDMT1, GOT1, NRCAM, BTG2, DCUN1D1, ARHGAP25, UBE4B, KCNMA1, TAF5L, NID1, OSBPL8, IGFBP3, RHD, AKIRIN1, ANO6, TESK1, UBA1, GSTM1, AUTS2, PSMB9, SIRAL1, SMARCC1, TRIM27, HDGF, STEAP3, NVL, ZBTB42, CSRNP2, NHLRC1, EEF1E1, MED17, RNF4, EEF1D, TPRG1L, DPH7, SC5D, STOX2, ARV1, CLIC1, DPT, RWDD3, GFRA1, METRN, DNM1, TRMT10C, CDCA7L, FER1L5, FBXL5, EIF3A, EXTL3, CKS1B, ARHGAP24, NUDT13, B3GALT2, NDUFAF4, IQGAP3, FADD, TCEAL9, CC2D2A, RABL3, ASPHD2, ACTR3, TMEM161B, CDC73, ZNF496, CLSPN, UTP18, PELO, CDCP1, ARHGAP6, ZHX2, PTGFRN, COPS7B, RNF44, ITGAV, PBRM1, ZKSCAN5, ZZEF1, GBF1, LCA5, HSF1, LAMB2, PARP14, FLNB, RBAK, PAMR1, IFIT1, SPOCD1, FHIT, GDAP1, TBC1D2, FYN, MLLT10, NT5DC1, G0S2, TBCD, SEC24B, MTRR, CDV3, COL9A2, IDS, DNAJC16, ARTN, P2RX4, HOXA3, AIMP2, ZNF688, KIF1B, HDAC11, CDK5RAP2, HYDIN, UBR3, RAB7B, LRP1, TEX29, CFLAR, AKR1B1, TSLIG3A, PEA15, RTRAF, OBSL1, EMILIN1, ELMO3, IL17RB, TUB, SCUBE2, SSBP3, CLINT1, CSNK1A1, CBLN3, OTUD1, NIPSNAP3A, MED7, LIN7A, CDK6, PCDH1, MSS51, CLCN3, MAN1B1, GATB, LMCD1, MAPRE2, ANAPC1, BICD2, ZBTB20, NBPF11, NAA30, BARD1, SMARCD1, RAP1GDS1, ABHD13, HS3ST3A1, RTN1, C18orf54, FYTTD1, PCDHGC4, NRAS, ZNF786, PTPN14, UNC5B, MXD1, NLGN3, MOV10, ARPC1B, MSANTD3, INPP5B, RERE, R3HDM1, PRDM6, TMEM170B, PNRC1, FPGT, SRM, LBH, EIF1AD, SLC16A3, CCDC91, PDZK1, RPL8, VPS4B, CCNE2, CREG1, KLHL33, NTPCR, BRAF, EFNA1, MAN2A1, RNASEH2C, TMEM70, LMNB1, ZNF630, TMEM115, HYAL3, SLC30A7, COL6A3, CDC42, ARL13B, IL3RA, PXDN, PSPH, INTS12, NAA16, CAV1, GUCY1B1, RNF122, FIBP, KDM1B, KBTBD6, EIF2B5, PTK2, TMEM201, NDUFS4, ZNF273, CDC42EP3, MICU1, ZFR, SOCS4, PLA2G4A, ZNF518A, TRAPPC11, CLGN, IFFO1, ZNF311, PURG, ISOC1, KIAA1549L, SNED1, SMARCAL1, PLPPR3, RBP1, GLRX2, EXOC3, STC2, TRIAP1, CIZ1, ARL8A, ZDHHC13, CDKN1B, MYOCD, C1orf122, HAGH, UBE2A, ACBD5, IFT46, CCDC125, SNX7, CDC42SE2, ACAN, CAMTA1, VKORC1, DAGLA, ADGRG1, MIS12, USP20, GLS, SMURF2, MAP2K1, LMBR1, CCL11, AZIN2, UBE2J2, TAF11, WWC2, DMXL1, MEIS1, PRCD, FAXC, MED22, TNFSF4, CCDC88B, CRADD, NSL1, SETX, TFB2M, ETV7, PRIM1, IMMP1L, NEO1, SEPTIN8, GTF2H2, ATP6AP2, FAM241B, MACF1, CYP19A1, TXNIP, OSCP1, OLFML1, MEX3B, KIF17, TNFRSF10A, MCTP1, AMPD3, FSAF1, IKBIP, BLTP1, ACRBP, RGS5, ADSS1, OMD, SARAF, ZNF316, RAB18, CNOT12, NAT10, SLC9A7, SPSB2, YIPF4, CKAP5, GNL3L, PREP, NKD1, SLIT3, SLC36A1, PLPPR4, SH3RF3, METTL25B, SLC16A2, ALDOA, SLC25A5, GBP4, VAT1, TARS2, MAP3K5, FANCB, RHOB, E2F1, ADORA1, TMED2, CBL, WASF1, COMMD9, ASB8, FGGY, ZNF174, PURB, IFT52, LAMC1, SH3BP4, TMEM50A, BUD13, CTBS, RTCA, BEX3, FBXO10, TPR, RAB32, RHOC, BCL7A, MRPL47, TUBB2B, WDR19, TBC1D32, SCMH1, MALL, FAM53B, S100A16, ZNF106, CLNS1A, GCNT1, VHL, ADAM10, RPTOR, APC, KLHDC3, PI4KB, EIF5A2, MRPL32, DHCR24, TXNRD3, KBTBD4, NEIL2, CDR2L, UQCRH, GCC1, ADGRF3, CDKL5, COX6A1, SHQ1, TCERG1, IGHMBP2, TENT4A, CYB5R1, LAYN, POPDC3, ZNF202, SLC4A1AP, SNAI2, DRC12, ZNF213, SIGIRR, APTX, SCNN1D, MOGS, NUP188, GPC3, UGCG, ARHGEF35, PHTF1, RGS12, BEST1, H2AZ2, MTARC1, PRDX5, ZNF485, TLN1, SLC33A1, DPY19L1, RGS14, CHPF, NDUFA10, MUSK, C1QTNF3, MDGA1, SYCP3, LPAR4, ELANE, SLIT2, AHCTF1, FAM151B, SEC13, TRIM24, TACC1, ZNF775, PHLPP2, CAMK2A, ATF6, THRA, ENPP1, NYAP1, CEP70, HSPB1, ORAI2, NCAPD3, CDC7, RGP1, SLC16A13, CS, ZGRF1, NMD3, ZKSCAN4, TEX52, CDKN1C, QARS1, FMO4, RIMOC1, DIS3L2, BACC1, THEMIS2, IGFBP6, COX5B, CSF3R, AMD1, IDUA, SLC39A4, EFNB1, GDE1, GEMIN8, NRIP3, CDKAL1, GPR137B, SGMS2, CD4, PPA2, PPP2CB, MXRA8, VAMP3, H2BC21, SNORC, THADA, ARHGEF3, GIT2, NFATC4, AKAP7, FOXP2, TM9SF3, YTHDC1, THPO, CNIH3, YKT6, TMEM220, KALRN, RAB29, GALNT15, CGAS, ESYT2, ELOVL4, LRP12, MAFK, LYSMD1, BRD9, RAPGEF6, MAD2L1BP, GOLGA8A, PCDHGA10, CLK2, MICAL2, THBS2, EGR3, ZNF714, VAMP8, HLA-F, LPAR3, AK2, ARAP2, NARS2, DBI, TTLL4, ST6GAL1, PCDHGB3, MBD5, PLS1, PYM1, FIGNL1, GDPD5, ATP1A2, TPST1, VAC14, STPG1, CAMK2N1, ANKRD13C, CWF19L2, DRC8, PARD6A, ZNF346, CLCC1, ZC3H14, DCUN1D4, MGST1, C1orf216, RRP15, SH3YL1, CHI3L2, MPZL1, RHOT1, PRKCA, MCC, KCNIP3, H2BC18, FBXO48, CAPZA1, ELAC1, PLEKHA8, ATF7IP2, CNPY4, SGSH, DNHD1, HK2, MROH6, NEURL1B, EPHB6, MSTN, NEK3, STXBP1, DNAJC18, AK9, PARVA, ASH2L, TRIQK, CENPA, H2AC25, RPF1, ABCG4, SUMF1, SWT1, FIG4, UBB, FAM107B, PCDH12, CD55, FBXL17, GTPBP8, PTPRG, RHOD, VKORC1L1, ACOT7, COLGALT1, LYRM1, TICRR, ARIH2, ACYP2, RIOK3, RIN1, PIK3CA, NHSL3, IQCC, MRPL19, MRPS9, PIAS3, POLE4, SDC1, TEX261, ARHGEF37, CDH13, SPOPL, GMEB1, NKTR, ETFA, ZDHHC18, OSBPL1A, KLRG1, TTC34, USP53, FAP, FEM1C, FRMD8, XKR8, RAC1, FAHD2B, ZDHHC9, USP21, NT5DC2, TFPI2, FRK, SRSF1, MRPS24, HELB, DYSF, STC1, TMEM165, IL13RA1, RNPEP, ZNF608, ZMYND12, SHC1, GNL2, USP1, KIF26B, PEG10, ODC1, PATL2, TUBE1, H2BC8, FLVCR1, KIF5B, THUMPD3, TRAF6, CDH24, GCLM, BTD, FCHSD1, SUSD5, SBNO2, CCDC17, PPME1, HARS2, ADAMTS9, RPS23, N4BP2L2, CNN2, SLC25A33, MORF4L1, LRPPRC, RAB43, TMEM81, TNPO3, DNAJC5, KCTD20, ZNF34, TFAP4, TCEA1, FAM111B, PSAT1, BMAL1, NDRG1, EIF3I, ASCC3, NT5DC3, AACS, UGGT2, STIM1, ST3GAL4, C9orf72, ZBTB43, ACVR1C, MTRES1, BDP1, EYA3, TMEM255B, CYP39A1, JPT1, TMUB1, RPP14, UBE2H, FAM13B, BICRAL, EPC2, LAMP1, ANP32A, BTN2A2, GRAMD2B, RP2, SMPD3, CHMP3, TXNDC15, CD58, ZBTB8A, AUP1, STX2, SYT1, TOE1, PGD, CADM1, PLPP4, ARMCX3, TMEM178A, ADAT3, RASGRP2, RASA2, ZNF107, FBXL2, PRKCE, ZC2HC1C, SLC29A2, CUL1, GARNL3, LPP, LRATD1, TYW1, STAM2, OXCT1, OSMR, TAF3, GULP1, GPATCH4, MINDY3, CREB5, CKAP2L, PLEKHB2, DNMT3A, SNRNP200, ADAM23, SPAG16, KLF5, NAALADL2, FBXW11, TMBIM1, C2orf92, PMM2, ME1, GPC2, TRIM45, KTI12, RNF145, TF, ANKRD61, PPP1R10, GSDME, RHOJ, PMF1, CHTOP, AP3S1, SP4, PPFIA1, RELL1, ADCY9, FBXO41, ANAPC13, IQSEC3, SLC25A29, ADH1B, IFT80, MMS22L, ZFAND5, TRABD2A, PHF2, UBE3C, ANKMY2, TBX19, PRADC1, SMYD3, FRMD5, PRKCH, RHOA, TMEM41B, MRPL28, MARS2, PRPS2, KLHL18, IL12A, PCDHGA5, HOXB6, CRYGS, MED21, CMTM7, APOL2, SLC1A3, PHACTR2, RAPGEF3, GNAI3, POLD2, NHLRC3, ATL1, SRGAP2B, GATA2, SMG7, CPLANE2, ZNF670, ARNT2, ERLEC1, XPO7, CLDN15, DOCK7, MAP2K2, OTULIN, DUSP8, RFTN2, VPS13D, CHKA, IFRD2, GBP3, CDKN1A, KIAA0586, MBOAT2, RND3, HMCN1, MREG, BAP1, ROBO2, UBXN2A, FBXO17, CTSF, MACO1, STEAP1, ADAMTS8, SYDE2, TLR1, NR1D2, ZNF620, FAM13C, PPM1J, CWC27, TMEM234, TNS1, PAX8, EIF3F, ECM1, ZKSCAN3, FGF10, MAPKAPK3, ABCB10, RNF20, TIMM13, LYAR, TNFAIP6, SV2A, TENT5C, ANKS6, C2CD5, CERS6, KCTD16, MON1A, TNS2, CCNYL1, HGH1, EIF1B, CD74, DNAJC10, SIAE, UNKL, PER3, PDIK1L, ABTB1, TOM1L2, KDM6A, DCAF8, EPB41, PXK, IQGAP1, PSME4, TFRC, PCDHGB1, CAVIN2, SYT11, RRP9, FAM3C, MR1, CALM2, PTPN13, PRRT3, PGR, DNTTIP2, ADI1, THTPA, DIPK1A, RAB1A, RNF141, ZWILCH, TIMM8B, DNAJC30, SPECC1, EPB41L5, GPR161, ADAM19, TCF7, PLCL2, ZNF33A, SAMD5, ELMOD2, NOL4L, DMTN, MTMR12, MRPL48, POLR1A, GPR17, LIMS2, ANKH, CBLB, UQCC2, TOX, CNIH1, MRPL50, RBBP4, DKK3, FAT4, NIPAL2, ABITRAM, GDAP2, RIOK1, ANKRD50, STARD8, ERCC8, RTL10, PCYT1A, KLHL36, CLCN2, AGAP9, MPP7, MB21D2, HLA-DPA1, SPON1, CSTPP1, H2BC11, SCYL3, SLC35D1, DNAJC19, STAG2, GNPTAB, TBC1D31, NLN, DZIP3, GINM1, KCNJ12, CPZ, COL1A1, BIRC3, ZMAT1, DNAJB9, KIAA1549, WDR27, SLC9B2, ELF2, ATG3, NUCKS1, TMEM266, FBXO21, SLC1A1, ABCF2, ANKRD9, CHERP, ZNF827, CIART, CDK5, QSOX1, ACER3, KDM3A, DIDO1, RALGPS2, SESN2, AAGAB, NKIRAS1, MOSPD3, KCTD21, TOR1AIP2, CLP1, BRD1, DCDC2B, JUNB, TCEAL4, LRRC1, ASAH1, MARF1, RUVBL1, RPL10, SSR1, MARCHF6, ARPC2, KCND3, HECTD1, FAM50B, ZBTB38, MMAA, IMMP2L, PHLDA3, PCDH18, GPSM3, C1orf198, DGKA, CYCS, NFKBIL1, LOXL2, ILKAP, SUCO, SLC25A13, NTNG2, LARS2, SATB1, SLC38A5, CAND2, EDC3, PCDHGA2, DDB1, PTCD3, ADH1A, FTCDNL1, AHNAK, EPHB1, SPATA6, TACSTD2, RASA1, EIF4G1, DGKQ, GASK1B, PDCD4, LRRC15, MTIF2, SPAG4, DNAJC13, MSMO1, RABL6, FCHO2, USF1, NXPE3, TMEM86A, PRTFDC1, ATP8A1, HDLBP, TRIM21, CNBP, ABHD14B, NOTCH4, GALNT10, MTFR2, HTRA2, NAV1, STK26, ARHGAP1, DAPK2, SELPLG, METTL13, SPIN1, CHEK1, TLR6, ALG11, MRPS27, RHOBTB1, TRA2B, SPINDOC, DTNBP1, NCSTN, NECTIN3, SUSD6, KCNT2, TMEM47, HAUS3, ASTN1, NDFIP2, ZNF354B, PALD1, SF3B4, ITGA8, LDLRAD2, ZFYVE9, RNPS1, PLN, VEGFA, DORIP1, NARF, PHF3, PRICKLE1, SMIM12, ZC3H12C, CDCA8, EED, DENND2C, NDUFS2, FBXO44, POLR1H, ALG9, RDX, KLF7, EIF2S3B, ATP6V0B, TTC5, PNMA2, SLC35F2, DNTTIP1, UTRN, NAIF1, ZNF852, CCDC88C, RGS10, UVSSA, WDR3, TCP11L2, LSM1, MAF, NPTX1, KIAA1191, KAZALD1, COX7B, FBXL14, CLK1, HPS1, SERPING1, PPP1R8, TYW1B, IL6R, PHF14, PHLDB2, SELENOT, SSR2, SLC27A3, ZNF165, RELL2, GAR1, PPP1R21, HFE, GPR108, NPHP4, SVBP, FAM168A, SPAG8, FZD6, ZFP69, GADD45A, BDH2, MRFAP1L1, CCDC152, CCDC136, TOR3A, ZBTB41, PSMC1, TMEM132A, USP34, DDX18, MTRF1L, MTHFR, MOB4, KIAA0513, IL20RA, CMBL, MRPS14, MPP1, RBM15B, RIF1, PLSCR4, NIPSNAP3B, ELOVL1, PHKB, USP3, ZNF462, RPL29, TTLL5, PARP9, NUF2, DNAJC25, VPS72, AGFG2, SPART, SLC22A17, KCTD17, PRAG1, TTC7A, GPRASP2, AMFR, UBN2, BRD8, SPTBN1, UHMK1, FZD7, MKX, ARHGAP28, TMEM33, LOXL4, PALLD, MPHOSPH9, IFI27L1, EPDR1, HMMR, TMTC1, ANGPTL2, NDC1, PLK2, ENPP6, DCLK2, CCNT2, PTPRJ, EPHA2, TCEA3, YARS1, FOXN2, PLEKHJ1, CASP10, EPHX1, FOXP1, TWF2, DACT1, NUDT6, ASNS, CCDC28A, TMOD3, GALNT5, RPS3, ITGAE, RRS1, RFX8, PXYLP1, CCDC170, DPYSL3, CLU, CRYZ, OTUB1, RAD52, SLC6A9, RAB33B, RIBC1, RCC2, NBR1, FGD6, PIGO, RPIA, LYSET, AMOTL2, SEMA5A, KNTC1, PIH1D2, ADAM9, TBL1XR1, CSNK1G3, DEGS1, GDPGP1, DPH1, TAB3, SOWAHC, EXOC8, GPNMB, ALDH7A1, PPFIBP2, CARMIL2, CD47, TRNAU1AP, NOP56, MOCS1, SEPTIN11, MAST4, SMIM13, HMGN4, EXD2, OLFML2A, CTDP1, WASHC4, DNM1L, AP3D1, SYNC, RTN4, ZBTB18, FKBP7, PRDM5, SP110, TMEM130, DERL1, MBTPS2, HNRNPUL2, HLTF, MGARP, SDR39U1, NFIL3, AIG1, TMEM200B, MISO1, SKP2, BAHD1, KLHDC1, SPRY1, TIMM10B, PDZD7, IL17RC, CAMKMT, MORF4L2, GTF2IRD1, ROR1, PIK3C2A, AOPEP, HNRNPR, RAD23B, CEP97, LDAH, RANGAP1, PLIN2, RARRES1, PAICS, TMEM222, FARP1, SDC3, SOCS1, PTGER4, LEPROT, RPS12, PDPK1, PSMA2, SPIDR, GABRE, MAP7D1, GPX1, CUL2, ZMYM6, POLR2G, RECQL, RBMS2, GPATCH3, SPTAN1, ERMARD, SLC27A4, ILF2, ALDH4A1, MYORG, FAIM2, NR3C1, SPON2, PCDHGA7, TUBA4A, PVRIG, CFAP45, CCP110, MISP3, PPP3CC, IMPDH1, ZUP1, NRDE2, HOXA1, PHF13, MRPL20, MANEA, CFDP1, RNF212, ODF2L, POMGNT1, VPS50, MINDY1, NAA15, GALNT12, CD99, USP4, AQP3, STRAP, VIM, VAMP4, SNX2, ZNF16, FOCAD, HSPB7, RAMAC, UROD, NBEAL1, ARMC8, PEF1, BMS1, SND1, PWWP2B, ARAP1, SH3BP5L, SETD2, HDIP1, TCF21, UBE2J1, ESM1, SLC25A28, SERINC1, ARHGEF2, SMIM10L2B, PABIR3, LRR1, CLMP, KRABD3, CHDH, UBE2F, MGAT5, ABI2, HNRNPA0, ZC3H12A, EFCAB7, RAB3GAP1, CACNA2D1, TGFBR1, SLC37A3, COX6C, ADHFE1, TAF1, ANKRD17, ENPP5, IFT81, POLD4, CCDC191, FAHD2A, UCK1, DENND2D, SFT2D2, BDKRB2, CAPN2, MKRN1, ACTR2, NEDD9, SCX, PCDHGB7, MAGT1, LBR, PRKAA1, PERP, CXCL12, TBC1D10C, SPRY4, ALX4, LRRC8D, DSCC1, SPTBN2, PLRG1, GNL3, REEP4, PRKAG2, NEK11, NIBAN1, ZC3HAV1L, STXBP5, PCDH7, MRPL37, THRB, GNG11, PPA1, PDE4B, C1orf174, PDK4, PSMD14, SLC2A5, CREB3L2, POM121C, DGUOK, HAUS2, DECR1, VWA1, BUB1, EDA, ZDHHC23, PELI2, MTDH, ELK4, SH3D19, KLHL29, DESI2, CCDC80, CTNNB1, DNAH1, ADPRHL1, CTNNAL1, TRIB2, YIPF3, PDE7B, EPOP, RPAP2, LIMD1, BEND3, CCT6B, FCMR, TIMM29, TMEM53, HPCAL1, ZMAT2, DENND11, NUP98, SECISBP2L, METTL27, DENND2B, CAP2, TUSC3, SNRPG, TBC1D9, MCCC1, KLF15, TRIT1, HRAS, ADAM17, ADGRL4, QRICH1, DFFA, C6orf89, MCTP2, NKAPD1, OTUB2, BTF3, EDEM1, EZR, PHYKPL, ELAPOR2, SLC35A3, ZNF653, STX12, ATF7IP, NEK1, LACC1, SPATA18, MFAP3L, FAM53C, ANO2, NECAP2, LMOD1, GSTM3, TOP2B, UBTD2, COBLL1, PSMA5, ANKRA2, ETAA1, FBXL19, SFMBT1, CD2AP, FAM110B, CLOCK, RAB23, MPG, PPIC, MCL1, MICAL1, TNFAIP1, NABP1, GCFC2, PRDX6, LCTL, KLHL5, HHAT, RNF157, KCNC4, MIDN, FBXL3, FAM32A, TSLIG2, PABPC4, NEMP2, TGFB1I1, KLHL3, NIM1K, RXRB, CCNI, CEBPZ, RFX1, PDCD1LG2, NRXN3, PPP1R12B, CCM2, CST6, DHX36, HECTD3, FARS2, PARG, ASPM, GSK3B, MORN1, DCAF12, ST6GALNAC5, PARK7, CDC23, FOXK1, IKBKG, SLC25A4, PRKACB, PGA5, NSUN2, ISG20L2, ADCK5, NIBAN2, LRRC17, PTPRF, ASF1A, B4GALT4, ID3, KAZN, ARNT, GOLT1B, TNFRSF10D, ABCA10, GOLGA8N, RAP2B, NCAPD2, TGFBRAP1, CCDC74B, FLOT1, PFKFB4, FAM89A, AASDH, PLK4, BPHL, PAQR7, DUSP6, NPHP1, STARD3NL, ARL10, ACAA1, TNFAIP2, ARHGEF11, HECA, HPS3, FAM234A, JMJD4, MPLKIP, SURF4, TXNDC5, SIDT2, MDM2, ARSA, ATXN7L3B, PHF1, RAPGEF2, MRPL2, PYGO2
